Paper: PMC9770135
Source: Rummagene, which extracts columns of genes from supplementary tables. Genes are given as human symbols even where the study used another organism, and not in the table's order.

Column: res-131-1004-s001.xls-Differentially_modified_protein-Gene_Name
Genes (29): ARHGAP45 BICD2 GSDMD HACD3 HDGF HDGFL2 HNRNPUL1 HSP90AB1 IPCEF1 ITPR1 LYST NADK PHIP PLA2G3 PNISR POLR1A PRKRA PRRC2A RSRC2 SFPQ SGK1 SH3BP1 SRRM1 SRRM2 SRSF2 SRSF7 TXLNA UBE2E2 ZDHHC5
